Paper: PMC12572227 (part 1 of 2)
Gene lists read by software from the paper's tables and supplementary files (Rummagene). Names were converted to human gene symbols, whatever the organism studied; row order is not kept.

Column: 41598_2025_Article_21778.nxml-Table_2-Gene_ID
Genes (15): LTF, PIP, LRP2, PTGDS, ALB, LCNL1, HEXB, KRT10, CTSL, CTSB, KLK2, PRSS1, PAM, APOA1, DNASE1L3

Column: 41598_2025_Article_21778.nxml-Table_3-Gene_ID
Genes (20): GK, LTF, KRT15, GAPDHS, SPAM1, HSPA2, HK1, KRT72, ACO2, AKAP3, CCT8, ALDOA, ACR, KRT10, NT5C1B, PTGES3, MPO, ATP5F1A, AKAP4, KRT75

Column: 41598_2025_21778_MOESM1_ESM.xlsx-Unique_S_Plasma-GeneID
Genes (34): CLN5, F11R, OGN, AZGP1, GLA, APBB1, RNASE9, ADGRG6, TFPI2, PRSS8, KNG1, APOH, S100P, VWF, SPINT4, GLB1, APLP2, AHSG, CTSA, AMBP, GRN, CREG1, S100A2, SIAE, FAM221A, PSAP, ALCAM, WFDC2, MAN1A1, IL6ST, CACNA2D1, GC, MANBA, A1BG

Column: 41598_2025_21778_MOESM1_ESM.xlsx-Unique_Spermatozoa-GeneID
Genes (1542): SLC25A12, ACTR1A, CD177, NDUFV1, BLMH, TMEM256, ILF2, PCNA, DDHD1, GARIN3, LMAN2, SPA17, ENOPH1, UBE2M, NAGK, THOP1, OGDH, LMNB1, SLC26A8, PGM2, NT5C1B, ISOC2, DNPEP, CCDC188, RNH1, RPL11, PRSS38, LDHC, OAZ3, ATP5F1A, VRK3, MFGE8, ACOT9, UBE4A, CTNNA1, LRGUK, HUWE1, NDUFA12, ECHS1, ZPBP2, LDHAL6B, NDUFB11, SORT1, MYCBP, PPIL6, NSFL1C, CADM1, ALDH5A1, PEPD, TMED10, NUDC, HSD17B11, GPC2, SEC11A, UQCRC1, HNRNPL, ARPC5L, FBP1, ANXA6, DYNLT1, MME, IDUA, SEPTIN10, SLC25A14, HARS1, DNAJC11, PPP2R1B, G6PD, PA2G4, ITGB2, HK1, ANXA5, MTX1, PPP3CC, OTUB1, REEP5, CCDC136, GFUS, DNAL1, EHD1, TUBA1C, STT3B, DNAH8, HNRNPUL2, CCAR2, TMED7, ERP29, CYRIB, LETM1, PDCD6, DCPH1, LGALS7B, PPP2R5A, TSSK2, HINT1, MTCH1, SERPINB6, TSSK6, BPIFA3, SPACA9, SLC25A22, SLC25A32, SIRT3, ATP6V1E2, AK7, GDI1, NDUFC2, ROPN1, MDH1, SPMIP4, NUDCD3, PSCA, PLS3, LCN12, PEX11B, NDUFA6, ACLY, ME1, PRPSAP2, MROH7, ANKEF1, CRYZ, GSTK1, PPEF1, TXNDC17, EFHC1, XPNPEP3, CD47, ETFA, AKAP4, SPMIP6, CNDP2, SPAM1, L2HGDH, DNAJC5, DHRS1, GSPT1, SYMPK, ARMH1, CAPN1, TECR, PPP4C, SLC4A11, UPK1A, CPNE3, CAMP, RAB14, SULT1A1, TEKT3, SAMD15, SPPL2C, ERGIC2, ETFDH, GARIN5A, VDAC1, SLC44A5, ATP6V1B2, SUCLG1, PPP6R1, GGT1, NANS, ETFB, TBCD, NME2, NDUFB6, GARIN4, GLS, PYCR3, CLMN, RPN2, ODAD1, ARHGDIA, NGLY1, CA2, UFD1, NUDT3, NOXRED1, PPP2CB, HIP1, PDHA1, FSIP2, HOOK1, LAMP1, DDC, CS, CBS, ALDH9A1, PSMB5, TMEM43, GSTO1, PRCP, CBR1, SFXN1, UGGT1, MON2, PGD, CHP1, SPMIP10, CDK5RAP3, IVD, PAFAH1B3, DNAH12, SFXN3, ANPEP, BPNT1, DHRS7, GDE1, PI4K2A, ACAT1, MLEC, CCT3, PPOX, SLC25A42, NRDC, ACSL1, SMCP, SLC25A31, KRT2, ALDH4A1, RALGAPA1, RAB11B, XPO5, SLC25A11, NAXE, FAM78A, SSNA1, EIF3F, TKTL1, OXSM, TRNT1, SPESP1, SLC2A3, ELL, RHCG, NDUFA10, ACTN1, IPO5, NIT1, ALAD, XPOT, CORO1A, UBR4, ZAN, DRC1, APPL1, AKR1B1, CEACAM1, CLPX, NDUFA2, ATP6V0D1, CSNK2B, CLPP, AKAP3, DCTN5, OCIAD1, LZTFL1, DUT, ITM2B, HSPD1, DLD, EFCAB14, ACTR3, ARL6IP5, ANXA11, ODF2, ENDOD1, SAR1A, PPP4R1, BKGD, CISD2, NDRG1, ACOT13, MYOF, ADAM29, OSCP1, ALDH2, PARS2, ATP2A2, LAMP2, LPCAT3, CYCS, RAB4B, SERPINB5, UBE3A, COX4I1, NPLOC4, EIF3L, CD63, IRGC, RIBC2, PLG, LRRIQ4, RAB2A, NT5C2, SERPINC1, CAB39, MPC2, VPS35, WDR54, NUP188, MCCC1, ZMPSTE24, CCDC40, RPSA, MGAM, CFAP206, PTGR2, HSD17B12, ARMC8, SPAG16, NUP210L, ACTR10, PLCZ1, HINT2, BPI, PTPN6, PRXL2A, CATIP, COPA, KPNB1, ARFGEF2, MYL6, NDUFS7, ACE, ARF4, TACSTD2, ZMYND12, PPL, MOGS, EDIL3, VPS29, MAOA, VPS26A, NDUFB10, WBP2NL, PGLS, SLC25A13, SRPRB, AGPAT3, PEBP4, DNAJB6, SORD, HSPA5, EEF2, HACL2, SMYD4, CFAP61, FIS1, WARS1, CMTM2, ABHD10, RAB1A, ESYT1, GPD1L, ACTR2, LNPEP, CUTA, ALDOC, UBA6, SCIN, D2HGDH, DTD1, SPCS2, OPLAH, IQUB, TBC1D21, EIF4A2, PLPP1, HADHA, CST8, KRT73, NDUFV2, SLC22A14, MT-CO1, RSU1, TSSK1B, COIL, DNALI1, PFAS, ATP6V1C1, SGTB, SYNGR4, SLC25A37, PPA1, IPO7, UCHL5, IDH3B, JMJD7, OPA1, SERPINB1, SPAG17, NDUFB5, CIMIP2A, ACSBG2, NUCLEOLIN, RSPH3, PPP6R3, WDR48, KCTD12, DRC2, FAM3D, LRRC34, ARRDC5, GGCT, RAB27B, NUTF2, C1orf56, TEKT1, ODF1, AP2A1, EIF3M, GNAS, PSMB2, SEC61A1, IQGAP1, PSMC4, PFN3, KPNA6, CFAP69, EIF3B, TMT1A, TOM1, ACTRT3, SHMT1, GLMN, DNAJA2, LIPE, CLYBL, TST, ABHD17B, SUCLG2, NPEPPS, QDPR, EPCAM, SLC25A3, IPO4, GPX1, ALMS1, PPME1, APOOL, IBA57, WWP2, PPM1B, ENTPD1, CIMIP2C, NHERF1, GATD3, SLC25A40, COPG1, EIF3K, SLC25A1, PDIA6, BAG6, TMEM11, ANXA4, LMNA, RALGAPB, TUBB, TEKTIP1, PYGB, GDPD3, EIF6, SACM1L, SLC9B1, IGBP1, KRT72, SKIC8, MROH1, EFCAB5, NADK2, RPS3, PADI4, HNRNPK, TKFC, CRAT, PCCB, ADGB, ACAA1, TEX101, DSP, HOGA1, HDHD2, MAPK1, PLIN3, GANAB, RPS12, PRDX5, HADH, CKAP4, CTSG, AP2S1, PDXDC1, WDR64, VAMP3, STOM, DGUOK, CFAP95, NSUN4, INPP5K, STK39, C8orf82, GSK3B, VPS25, KCNU1, MAP2K2, ECHDC3, GRHPR, NIBAN2, GSS, SPMIP8, DNAH3, ACO2, PSME4, CTNNB1, ACSS1, FLOT1, LACTB2, TXNL1, TSNAX, CCT2, HSPA2, MVP, FSCN3, EIF3D, FSCN1, CFAP43, BAG5, IL4I1, MYL12A, MAL2, AK8, TPT1, SPATC1L, SEC31A, AK2, COPS7B, PITRM1, SBF1, EVPL, ACTL9, COPB2, ACACB, RAB8B, PGAM2, GARIN2, GCDH, LUZP2, COPS6, NDUFB7, FLNA, ACADVL, BCL7B, SPACA1, TCP11, HNRNPR, NDUFA5, TUFM, LANCL1, PPID, NUDT18, CACYBP, M6PR, OXSR1, MYO1D, PSMC3, RDH12, TTC39A, SEBOX, TPI1, PSMA3, DDT, DNAJB11, HNRNPU, PTPRCAP, GALE, DDX56, SKP1, ACAD8, GBA1, GLTP, CAND1, RAB5A, AHCY, HRG, CTH, COASY, ACAD9, TWF1, TPK1, IQGAP2, TSNAXIP1, PCYT2, TPM4, JUP, PRSS58, SEMA3C, RAN, SAMM50, CCT4, SYPL1, CMAS, NUP93, NME7, RAB10, ARF6, MT-ATP6, DMXL2, PPP1R7, IDH1, SENP8, PNP, ANXA3, IMPA1, MYG1, MT-ND1, GLB1L, PGGHG, GNPAT, MAN2A1, CFAP52, ARHGAP9, PPP6R2, CLTC, ALDOA, PSMD13, MT-ND4, GART, ELAVL1, ADCK5, CFAP119, TUBB4B, DECR1, IMMT, ARF1, GNB1, MAN2C1, OXCT1, ECI1, PARK7, DGKA, CBY2, SPACA5, PSMD3, YWHAZ, PACRG, FUNDC2, MT-CO2, RABGGTB, PTBP1, FUOM, DCXR, PSMC2, SLC12A6, ARHGAP1, ACTRT2, TSN, FBXO6, SPPL2A, CHKB, RAD23A, PSMD8, PFDN2, RPN1, CAT, MTCH2, MAIP1, BCS1L, HSP90B1, SPEM1, PCBP1, SEMA3G, HSP90AB1, LRRC57, ACSL6, ASPSCR1, MYH9, TRAPPC4, TNPO1, NFS1, MORN3, CMPK1, PRKCSH, PHB2, MT-ND5, SLC25A4, BLVRA, NAPRT, CUL5, ELAPOR1, SRPK2, ESD, PKD2L2, NQO2, ATP1B3, ADA, RAB18, PRPF19, ACTC1, DAD1, CFAP20, UQCRC2, CFL1, EZR, AFG3L2, SLC13A5, TMEM91, TEKTL1, PSMD2, LRRC74A, SDHB, CSE1L, PSMB6, RIMOC1, S100A10, AUH, TUSC3, CYBRD1, PRPF8, GNAI2, PDHX, SURF1, CYB5R2, MTPN, LCP1, GLRX5, FLOT2, PPT1, UMOD, DNAI2, COPS3, CARS2, PSMD7, RNPEP, CYC1, VPS13A, PPA2, CSNK2A2, HAGH, ATP5PO, ROGDI, PRDX4, STAT3, EHHADH, GLRX3, CCT8L2, PABPC1L, PRMT5, AIMP2, PSAT1, PIGS, SYNJ2BP, IARS2, PON2, CEP76, CFL2, ANTXRL, MSTO1, TUBA8, PHPT1, YWHAE, HNRNPM, CANX, WDR77, PSMA7, PGP, GET3, REXO2, PRKACA, FDXR, BSPRY, MT-ND2, TMED9, MS4A5, CTSC, COPS4, BCAT2, TOMM34, TMEM126A, CFAP91, CD81, ETF1, MCU, RALB, APEH, NAXD, HNRNPF, NUDT16, SEC13, AK3, LSM3, PLTP, ABCB7, CUTC, NCSTN, TTLL12, APMAP, WDR1, ERLIN2, VCL, KRT78, SND1, PKDREJ, POC1B, DCUN1D1, TM9SF3, ATP6V1D, GET4, CFAP74, ARL3, LMAN1, ELOC, KLHL10, ATP5F1C, ATP1A4, GDI2, RAB32, CCDC27, CBR4, PSMB7, ARPC4, EEF1G, PITPNA, LIPA, TMED2, GPS1, DRC4, TXNDC8, EQTN, IZUMO1, CEP70, SLC30A1, STXBP2, CCT5, GNA13, CNP, SEC23IP, IDE, MYH14, MS4A14, CLEC16A, EIF4G2, ACTBL2, CPD, SSR4, P4HB, GNAI3, FABP5, CSNK1A1, PCYOX1, RTN3, PADI2, DNAH6, RAB4A, FKBP4, PDPR, IZUMO2, DDAH2, SEPTIN7, EPHX1, ARL1, CLPB, PLCD1, DRC5, DYNC1H1, AGPS, AK1, HACD3, NDUFS2, AMDHD2, RACK1, TUBB6, PSMD14, PDK3, PXMP2, PRDX3, TTC38, RUVBL1, PM20D1, SPCS3, RTN4IP1, CYP4B1, YWHAG, UBXN11, AKR7L, PNPT1, SSR1, MARS1, ATP6AP1, SPATA3, TRAPPC12, TUBB3, GK, SPATA19, OTUB2, FABP3, VAPA, RANBP3, CSNK2A1, AMACR, NIPSNAP2, GMPS, OVCA2, RRAGA, SERPINA5, POLG2, S100A9, ODAD3, NDRG3, DDOST, SHMT2, SUGT1, ATP6V1H, LETMD1, ATP5F1D, MICOS13, PSMB4, HTRA2, GHITM, TOMM22, TAGLN2, CCT6A, ATP6V1A, RPLP0, RUVBL2, VDAC3, CFAP70, CLIC2, HSDL1, MINDY3, NUP54, NUP62, NCF1, COPS8, KARS1, CAP1, PSMA5, TGM1, SNRPN, DHRS7B, TLN1, RDH11, USO1, SEC24D, TIMM44, TNFAIP2, EIF3I, TMEM190, TIMM50, SRI, HMGCL, RELCH, AP2A2, GLUD1, CD82, CLGN, LONP1, GNPDA2, PADI1, RHOA, CUL3, ROPN1L, LYPD4, CAPZA3, MMP8, SPATC1, APRT, ABHD11, LRRD1, SLC28A3, ARMC12, TEKT4, PDHB, REEP6, MPO, CALML3, ARHGDIB, LYPLAL1, THNSL1, NME5, PREP, FH, ISOC1, DMAC2L, ARPC2, AIFM1, MAN2B1, SOD2, PDP1, IZUMO4, ATP1A1, NUDT5, DRC3, PDXK, PICALM, SGTA, ARSA, ENO3, ACOT7, DYNLL1, ACRBP, FAM81B, MROH5, SNX27, AQP7, RAB23, PTGR1, PABPC1, ASRGL1, YARS2, CAPG, DNAI7, PPP2R1A, PIWIL1, KRT18, ATP6V0A1, DNAH2, IQCN, ACRV1, PKM, KPNA3, YOD1, PGS1, ALOX5, ARL9, MMUT, FAAH, VWA8, MOB1B, PPP1CB, YWHAQ, CABCOCO1, ATL3, MCAT, SRXN1, PTGES3, PLSCR1, PLBD1, SPX, ESPN, NSF, HAGHL, PFKM, CCDC39, SIRT2, ATP5MG, XPO1, CPT1B, MIMS1, AQP6, NLRX1, RABGGTA, GAA, CBR3, NIPSNAP3A, CFAP221, SLC36A1, IDH2, GCSH, RSPH14, PSMB3, HSDL2, GLUL, LTA4H, SEC23A, PRSS55, SDHC, GOT1, NAGLU, NT5E, SLC3A2, GLOD4, EFCAB6, ETHE1, MECR, SPRYD4, LSS, HSD17B4, EIF2S1, HMOX2, SLC25A10, FSD1L, SLC5A8, CPPED1, NDUFS3, RPIA, PDILT, PGK1, ARPC3, MCCC2, HSPA4, GPT, TOMM40, BHMT, SATL1, PPP6C, PC, CD109, AP1M1, ME2, EIF4A1, TOM1L1, EPS15, MPI, RSPH9, QNG1, FASN, CFAP44, CLIC4, NDUFAB1, ABCB8, ITGAD, PSMA8, TRAP1, PYGL, TALDO1, RBM12, SELENOO, LRRC23, SUCLA2, GLS2, IARS1, TM9SF4, OPA3, SLC75A1, SLC25A6, PSMA4, FLNB, DNAI1, LANCL2, ACSL3, TRMT11, DARS2, RARS1, GRPEL1, PTPMT1, PSMA1, PRSS54, CPT2, VAT1, CEND1, FBLN7, NDUFA8, EIF5A, ACAD11, MMP9, COX5A, EFTUD2, LEMD1, PPM1A, GLO1, NDUFB8, PSMD11, RABEP2, NIF3L1, PDZD9, PSMD6, ALDH6A1, NT5C3B, HPRT1, SERPINB10, CARM1, GDPD1, TSSK4, CALR, VIM, DCTN1, UQCRFS1, SCRN2, DPP4, KRT76, TRIM36, HADHB, NUBPL, PGRMC2, DARS1, GSTM3, GPX4, UBE2K, FECH, IPO9, RAB25, RAB5C, TRIM42, SLC25A24, ATIC, CCS, HERC4, GMPPA, AGR2, DNAJA4, GOT2, SPATA20, HSPA9, ZPBP, RNF123, IDH3A, NIT2, KRT12, GSTO2, NAMPT, ACP1, KRT86, UBA1, ERO1A, SEPTIN12, COPB1, NDUFS8, CUL2, SQOR, AP2B1, TSGA10, AIMP1, ARCN1, CDC50A, CUL1, TEX29, ACTL7A, TXNRD1, ACR, NIPSNAP1, MMAA, NME8, AKTIP, PON3, DPY19L2, GYS1, PHYKPL, EFR3A, ITGAM, UGP2, KRT75, DNAJC5B, MT-CO3, CAPNS1, PSMD12, CCT8, COPS2, TOLLIP, GSN, SH3BGRL3, BTBD16, TPM3, LCMT1, CABYR, VWA2, CFAP65, RIDA, ABCF1, CCDC90B, TKT, CIAPIN1, DNAJB13, EFCAB10, SYNE2, PCSK4, KRT80, MYH10, CCDC63, CA1, ERP44, AARS1, ADH5, ABHD14B, CHDH, MLF1, DCTN3, MANEA, DYNLL2, FAF1, HNRNPA1, OSTF1, LGALS3, QARS1, C6orf136, PAICS, PSMD1, FABP12, RAB1B, STOML2, SNAP23, PRDX2, ENO1, PGAM1, SF3B3, SF3B1, VPS18, PCMT1, CAMK4, PSMC1, STX2, MAP4K1, SLCO6A1, NAPSA, FAHD2A, SSBP1, MYO6, DHX9, GSR, HSPBP1, AAAS, PLEC, SEPTIN4, GLYAT, ERMP1, PSMA2, TPP2, SLC38A1, ATP5MK, COPS5, PSMC5, NUP205, PFKP, ATP2B4, GCN1, DLEC1, CRYL1, LRTOMT, GPI, PGK2, NAPA, PCSK5, ARPC5, CPT1A, DHRS2, MROH2B, CYB5D1, SYNGR2, IQCF1, EEF1B2, SDR39U1, PDIA3, ANGEL2, NDUFA9, MGST3, MMEL1, EHD4, MTHFD1, TRIP12, EFHC2, ANKRD44, ATP6AP2, EPRS1, AHNAK, UCHL3, ALLC, ACAT2, MTHFD2L, SMS, FTL, SPMIP5, AK4, WDR7, GSK3A, COX5B, UPK3A, DNAJB8, KYAT3, CCDC81, SPACA3, PIP4K2C, CYBB, ATP6V1E1, PSMB1, PRSS50, ADAM2, GAPDHS, TBCE, HYDIN, CFAP251, CEP135, ARIH2, DDX17, RPLP1, USP7, STAT4, DDB1, HSPA4L, TMEM231, ARIH1, CCDC116, HSD17B8, PRKAR1B, RANBP17, SPTBN1, BZW1, ADPRS, TRAPPC3, PMPCB, YWHAH, DPP3, NNT, SERPINA1, COPZ1, SMPD4, GNAQ, HSPA1L, SCCPDH, PARG, RP2, DDX3X, HYOU1, UPK1B, ALOX15, USP14, HSD17B10, BIN2, PPP1CC, PRSS37, PLLP, VARS1, QRICH2, CYB5R3, SH3GLB1, GPD2, TMEM38B, PPP5C, HNRNPA2B1, ACADSB, MPDU1, SELENOI, MIF, ENPP3, NDUFB4, COTL1, RAC2, ACADS, GARIN5B, EFHB, OAT, DNAI3, FNDC8, PDCD6IP, ELOB, EIF3A, DLAT, DNAJC13, SEPHS1, SPTAN1, DNASE1L1, GARS1, MYO3B, SERPINB11, HIBCH, ACADM, DNAH17, SLC25A5, TEX47, PHLPP2, CPVL, TM9SF2, C1QBP, EEF1D, CPA5, TEKT5, GML, MPST, MPP7, DLST, PFDN5, NME1, MTAP, ADAM7, NDUFB3, VCP, ARL8B, SPACDR, ALDH7A1, RSPH1, CISD1, PTGES2, VTA1, SPATA18, GCAT, MTX2, TCP1, LBR, NDUFS1, EIF3E, PTPA, ACAA2, DIABLO, SCARB2, ARMC6, OSBPL9, MDH1B, CFAP161, MSN, XPO7, U2AF1L4, GSTM4, KRT27, LAP3, STKLD1, DNAH1, DBT, DNAH7, MLYCD, LHPP, RAB7A, USP5, KDELR1, DRC7, CKLF, RAB3D, DDX1, GNPDA1, DPP8, UBE2N, NQO1, AKR1E2, CCT6B, NDUFA13, PCCA, TMX1, ELANE, PFKL, PDE10A, TMBIM6, NDUFS4, XPNPEP1, DPEP3, PROM1, PPP1CA, GCLC, PMPCA, PGM1, PDIA4, BDH1, ADAM9, TUBA4A, TFG, CSNK1G2, PRKAR1A, CMBL, ARG2, DNAI4, RAB2B, ACO1, UCHL1, UTRN, CDC37, PRDX6

Column: 41598_2025_21778_MOESM1_ESM.xlsx-Shared-GeneID
Genes (69): CTSD, CANT1, RNASET2, NCCRP1, GPX5, PIGR, DNASE1L3, PIP, KRT10, PRDX1, C3, PEBP1, DHODH, ASAH1, HSP90AA1, LCNL1, GALNS, SERPING1, TPP1, CLU, ACP3, CES5A, GLG1, HEXB, PTGDS, CTSB, GGH, ANXA2, PFN1, ANXA1, DPP7, PPIB, CTSF, NAGA, GALNT6, ELSPBP1, HBQ1, PAM, CDH1, UBB, FUCA1, LRG1, APOA1, LGMN, KRT1, CPQ, GNS, TXN, OLFM4, CP, HEXA, CTSL, QSOX1, SOD1, KLK2, DNASE2, PLBD2, ACTB, ALDH1A1, LRP2, FUCA2, LTF, S100A12, S100A8, CALM1, ALB, ALPL, CSTB, KRT15

Column: 41598_2025_21778_MOESM2_ESM.tsv--Gene
Genes (64): APBB1, DNASE1L3, PFN1, PSAP, DNASE2, LRG1, APOH, PLBD2, HEXA, CLN5, CTSF, PPIB, HEXB, ACTB, CSTB, GALNS, HBQ1, GLA, S100P, ANXA2, MANBA, APOA1, ANXA1, GPX5, FUCA2, C3, CACNA2D1, KRT1, AMBP, TXN, KNG1, PRSS8, LTF, S100A8, HSP90AA1, PTGDS, CTSL, S100A2, OLFM4, CALM1, DHODH, FAM221A, SPINT4, GALNT6, AHSG, SOD1, ALB, ASAH1, LCNL1, DPP7, PIP, AZGP1, WFDC2, ALDH1A1, CTSB, NCCRP1, RNASE9, PIGR, GNS, GGH, OGN, TFPI2, RNASET2, S100A12

Column: 41598_2025_21778_MOESM3_ESM.tsv--Gene
Genes (1115): GNAQ, PGLS, SULT1A1, CCT6B, APOA1, ERO1A, DNAI4, CSE1L, ACACB, PTPMT1, DECR1, MMP8, ARIH1, MT-ATP6, ERLIN2, DNAI2, DNAL1, USP5, ANKEF1, NDUFB6, ACTR1A, ATP2A2, RELCH, HUWE1, OVCA2, RAB27B, CFAP44, ACSL3, SHMT2, KPNB1, ANXA2, CBR3, SLC25A13, PSMD8, CRYL1, SERPINB10, REXO2, SLC25A40, DAD1, MAPK1, CCT5, TMEM126A, FABP3, RABGGTB, RAB14, DYNLT1, NUDC, PRKAR1A, ARHGDIB, GARIN3, GLRX3, PPP1R7, ACAA2, PDILT, SPEM1, SPAM1, ARHGAP9, TMED9, MORN3, ERMP1, GARIN5A, MT-CO3, PSCA, CTH, PRSS54, TSSK4, ARL8B, ALDH6A1, EFCAB5, CALM1, TKTL1, QRICH2, IARS1, NME5, TXNDC17, ACTB, BLVRA, NUDT3, DCTN5, LSS, MT-ND1, NUDCD3, CBR4, PPIL6, TUBB3, TEKTL1, TRNT1, PLBD1, GLO1, SMCP, MPI, LACTB2, ADA, ABCB8, GSTO1, AAAS, DDX56, PDPR, WDR64, DYNLL1, FAM3D, PABPC1L, CAPNS1, C1orf56, CFAP74, MT-ND2, ELANE, SEMA3C, SPATA18, IPO5, SPACA1, RAB11B, AHNAK, VAPA, NME8, SPAG17, DRC2, PIP, ADH5, UBR4, HSD17B10, NPLOC4, PDCD6IP, GSK3A, ADAM9, ACTR3, LAMP2, MIMS1, LETM1, GLRX5, MAL2, CYBRD1, AHCY, RPN2, CLIC4, PSMD3, PDIA3, NDUFB5, PADI2, PGK1, MTHFD1, HARS1, PSMC2, LCMT1, SOD1, FAAH, ACADSB, GLTP, PHB2, C8orf82, PLBD2, SKIC8, NME7, CFAP119, ATP5MG, ATP1A4, DARS2, UPK3A, MYO1D, GARS1, GOT1, GET3, SMPD4, TSSK6, NUDT18, LRRC23, NUDT16, CSNK2B, CPT2, EFR3A, NDUFS8, ATP6AP1, COPZ1, ADAM29, LMAN1, PSME4, CCT8L2, ACADM, SUCLG1, TSNAX, OXCT1, FKBP4, L2HGDH, RNPEP, FAM78A, GLYAT, ALDH9A1, ATP5F1C, KRT72, C3, WDR1, MIF, SLC25A11, RAB3D, NDUFB8, CPA5, SYMPK, COPS5, TRIM42, ENTPD1, ETFA, FBXO6, PRCP, CCT3, ASAH1, ADAM7, GLUD1, COPS7B, HSP90AA1, BSPRY, LPCAT3, LETMD1, OPA3, NAGLU, NQO2, ATIC, FUCA2, PSMA2, CIMIP2A, TPM3, GNPDA1, IDH3B, ROGDI, KRT86, DNAJA4, SPMIP4, PSMA5, MSN, NRDC, MYCBP, STT3B, CD81, CCT2, DHRS2, PRKAR1B, PSMB6, VDAC1, ARHGAP1, PFN1, HAGH, ALOX15, IQUB, HNRNPUL2, ARPC3, GSTM3, TACSTD2, MSTO1, CSTB, CYP4B1, CCT4, FUNDC2, XPO7, SLC25A1, VPS29, PSMD12, MAN2B1, NIBAN2, SLC25A42, SERPINB6, GLS, CLIC2, RAB4B, CCDC27, ILF2, PGAM1, TM9SF3, ISOC2, MPST, CPT1A, CCAR2, SNX27, DLAT, CBY2, CLEC16A, BPIFA3, HDHD2, ODAD3, DPP7, RPL11, SPMIP6, MROH7, SLC9B1, MT-CO1, RARS1, ASRGL1, GNAS, TEKT5, CIMIP2C, PSMC3, NDUFA8, ACSBG2, PSMA8, SQOR, GNPDA2, SLC30A1, PC, SLC25A32, EHD1, IPO7, APPL1, ARPC5, RPLP1, PNPT1, NDUFB4, SAMD15, GPX4, PSMA4, FIS1, PMPCB, PGD, SSR4, CFAP65, SRI, CFL1, SCRN2, TEX29, MARS1, HNRNPL, PPEF1, YWHAE, RDH12, HEXB, AK4, SPESP1, EIF3B, CTSB, LRRIQ4, NDUFA9, EEF1B2, GALNT6, TXNRD1, NUP62, OLFM4, UCHL3, KLHL10, ACTL9, MTCH2, MPDU1, AKR7L, CHKB, RAB2B, IQGAP2, GARIN2, CPPED1, LAP3, SERPINB1, EQTN, CFAP95, MLYCD, ARPC5L, ACSS1, FLOT1, COPG1, DRC4, IDH3A, TCP1, PDCD6, GNAI2, MYL6, SCCPDH, GATD3, GAA, CD177, DHX9, CFAP20, DMAC2L, NDUFB10, TMEM231, MVP, PSMD6, OAT, TEX101, GSTM4, MTX1, AKAP4, TIMM44, INPP5K, PPP2CB, SORD, FBP1, RAC2, SRXN1, IARS2, FLOT2, PON3, UGP2, PHPT1, CNDP2, ELAVL1, MCCC1, THOP1, MCCC2, CYB5R2, CFAP61, NFS1, ARPC2, ETFDH, OPA1, RHOA, PAFAH1B3, JUP, GLUL, SLC25A12, PPA2, UBE2M, EIF3I, HSD17B8, KRT73, MDH1B, CCDC81, TBC1D21, ERP29, NSFL1C, MFGE8, SLC3A2, GGCT, CTSF, CCDC116, TKFC, IPO9, VPS35, ATP6V1E1, USP7, HSD17B11, ATP5MK, AKTIP, SYNJ2BP, TOMM22, NGLY1, CMBL, ARSA, NDUFS7, FSCN3, HAGHL, NSUN4, PGAM2, MAP2K2, NDUFV2, NDUFV1, S100A10, SEBOX, HEXA, CAPZA3, MANEA, IRGC, CORO1A, QDPR, DNAJC5B, LIPE, ZPBP2, MAP4K1, PSMB2, ARL1, CACYBP, DNALI1, PRDX6, S100A8, LMNB1, TXN, CPNE3, ACRV1, GNB1, SPATC1, DHODH, ETHE1, AIMP2, MTAP, GSTO2, SLC5A8, LCP1, ATP6V0A1, PSMC5, PFAS, TPM4, PRSS58, PRSS37, CFAP161, GARIN4, ATP6V1B2, UBE2K, ACAD8, ACR, GDPD3, AIFM1, SLC25A6, SND1, ACTR2, NLRX1, D2HGDH, PTBP1, DNASE1L3, RAB1A, KRT12, TRAPPC4, DNAH3, CPD, ARHGDIA, MECR, DDT, DGKA, PADI4, CST8, NDUFB7, SLC25A5, RTN3, CUL3, ACTRT3, DNASE1L1, GSTK1, SIRT3, KRT15, TUBB4B, PCCB, ELOB, SAMM50, IZUMO1, CABYR, VWA8, HSPA2, HIBCH, PRKACA, GPS1, BAG5, RAB8B, SLC13A5, EIF3L, PGK2, DNAJB8, NCSTN, ENO1, GALE, TALDO1, LAMP1, RAB23, UBE3A, CALR, EEF2, CAP1, EEF1G, DTD1, CDC37, SEMA3G, SERPINA1, PRSS38, PSMB7, OTUB1, DDAH2, ESD, PPIB, SPCS2, NNT, PM20D1, DDB1, DPEP3, FTL, CCDC188, ATP5PO, PFDN5, OGDH, CMTM2, DNAH1, TST, CAT, TMEM256, LCN12, CEP135, CCDC40, PSMC4, PRDX3, AMACR, ALDH1A1, GHITM, LYPD4, MOGS, BCAT2, SF3B3, COPS3, SPMIP8, ACLY, MT-ND4, DNAH12, ACTC1, C1QBP, ACE, GALNS, RABGGTA, SELENOI, NHERF1, LRTOMT, KRT78, ETF1, LGALS7B, SYNGR4, GNS, HSPD1, PFDN2, MTCH1, LDHC, NIT2, SEPTIN12, RUVBL1, FASN, HSPA5, GPX5, ELOC, HPRT1, HNRNPR, SPA17, DIABLO, HINT2, CFAP221, CLPP, EVPL, IPO4, GRHPR, IQGAP1, AQP6, TMBIM6, PITPNA, APOOL, MAIP1, RPLP0, LTA4H, SFXN3, YOD1, COPS6, MT-CO2, KCTD12, PEPD, EZR, CDC50A, ANXA11, ISOC1, DRC1, PYGB, TEKT3, RNASET2, WDR48, NDUFS2, RAB32, HMOX2, SLC25A10, TSSK1B, SNAP23, FAHD2A, PLG, FAM81B, SPMIP10, KRT18, PTGES2, YWHAQ, PCBP1, PLTP, ATP1B3, LDHAL6B, RPS3, CEND1, ALB, ACOT13, CKLF, RAD23A, VCP, RAB1B, WDR54, S100A9, ACTL7A, TNFAIP2, GGH, CISD1, CNP, RUVBL2, QNG1, MTPN, OTUB2, EIF3A, LCNL1, UQCRC1, IQCN, NDUFB3, PIGS, RACK1, TPI1, CFAP43, ACTBL2, SORT1, GCDH, RNF123, RPS12, SEC13, SUCLA2, GAPDHS, CAPG, KRT27, THNSL1, CYCS, NDUFA6, UFD1, PTPA, COPS4, GLOD4, NME1, NT5C1B, RIDA, ATP5F1A, ARRDC5, TMED7, RALB, LMAN2, LMNA, PPP4R1, CCDC90B, TMT1A, PGRMC2, ALOX5, CSNK1A1, CLPB, PARK7, CMAS, COPA, HRG, EFHC1, PLIN3, NAGK, NDUFS1, TUBA8, NDUFA5, RSPH9, RP2, TKT, DNAH6, KRT76, HINT1, PEX11B, PA2G4, ZAN, HOOK1, IQCF1, SPATC1L, KPNA6, PRDX4, IVD, TBCE, GPI, PPOX, GDPD1, DRC3, PITRM1, SLC25A24, PSMB3, ERP44, PFKL, OCIAD1, PPP4C, RAB2A, TEKT4, CYB5D1, SLC25A37, PLCZ1, SSBP1, NUTF2, EIF2S1, DNAJA2, DYNC1H1, SENP8, HSPA4L, ZMYND12, SPAG16, CMPK1, CD82, SEPTIN7, ECHS1, SUGT1, ADGB, ANXA4, TOMM34, TUBA4A, SSNA1, PSMB4, HYDIN, CFAP251, PRSS50, NPEPPS, ALDOC, XPNPEP3, GMPPA, HNRNPK, STOM, TMED10, CPT1B, HSDL1, MS4A5, PSAT1, ECI1, ODF2, GLS2, DSP, PPP1CC, USO1, NDUFS3, GSN, CKAP4, AFG3L2, CA1, PPP6C, TMEM38B, MS4A14, SPMIP5, TEX47, SERPINC1, ANTXRL, CAMP, CTSL, SLC25A4, QARS1, SYNGR2, CISD2, COX5A, EIF3M, CYC1, PKDREJ, CA2, TSSK2, MROH5, PRXL2A, ENDOD1, NCCRP1, AK7, PYCR3, PSMD11, ABHD14B, SERPINA5, AIMP1, PSMB1, P4HB, DYNLL2, MT-ND5, PKD2L2, DARS1, ESYT1, NANS, NDUFA13, ODAD1, PARS2, EIF3F, EIF4A2, CCDC63, CATIP, ATP6V1A, EHHADH, ARL6IP5, MGST3, OXSM, NDRG1, VAT1, TMEM190, ROPN1, ACADS, MTHFD2L, GNPAT, SF3B1, CUL5, LRRD1, MMUT, SPACA5, NIPSNAP3A, PTGDS, JMJD7, SDR39U1, MME, TRAPPC3, NDUFC2, FSIP2, ALAD, RPN1, CFAP70, ARMH1, PSMD7, SCARB2, GDE1, PXMP2, GOT2, PFN3, FABP5, ACAD11, TLN1, DLST, ACRBP, UCHL1, ANXA3, SLC75A1, IMPA1, ALDOA, ADPRS, PCYOX1, NT5C3B, RIMOC1, CHP1, RPIA, UQCRFS1, HBQ1, PGP, NIF3L1, PDHX, GSS, GLB1L, DNAH17, DNASE2, NDRG3, GNA13, PSMD13, AARS1, RSPH14, MMAA, GBA1, GML, SATL1, NUP205, PSMD1, SPPL2C, RBM12, IDUA, ARFGEF2, ANXA1, MLEC, YWHAG, YWHAZ, ACAT2, PPP2R1A, GSR, ARMC12, SEC23IP, CRYZ, CLPX, EHD4, FECH, EIF3E, PGGHG, BPNT1, UQCRC2, PPID, CAND1, CFAP52, NUP188, DNAJC11, HNRNPF, SPRYD4, TRAPPC12, CCDC136, PDHA1, HSDL2, ATP6V1D, PRDX2, DCXR, SRPRB, PACRG, YWHAH, GPT, TM9SF2, PGM2, PDIA4, BCS1L, DDX17, RAB5C, COTL1, GSK3B, TSNAXIP1, CD63, NIT1, ITGAD, FH, RSPH3, LYPLAL1, PMPCA, DNAH2, TEKT1, ATP2B4, COX5B, HSD17B12, CES5A, EFHB, GDI2, RPSA, ATP6V1E2, FNDC8, SYPL1, REEP5, SLC25A31, LZTFL1, GRPEL1, LRG1, CLMN, EFHC2, PSMA3, ATP5F1D, NUP210L, DHRS7, MYH9, CALML3, PPP1CA, TUFM, LUZP2, LRGUK, SPACA9, AKAP3, HOGA1, NDUFA2, S100A12, SLC25A22, ZMPSTE24, VPS25, TMX1, PIGR, AGPAT3, ANXA5, PPP5C, PCSK4, SPATA19, ELL, ME2, RRAGA, ZPBP, NAPRT, ARG2, HMGCL, ITGB2, CFAP206, APRT, RAB5A, YARS2, VDAC3, AGR2, DCPH1, DNAJB13, HTRA2, HACD3, PSMB5, SKP1, CCT8, DNAJB6, OXSR1, PSMD2, ARL9, GART, RAB18, GARIN5B, ODF1, RAN, ALDH4A1, ACTN1, GCLC, MCAT, ACOT9, LTF, OPLAH, TMED2, IDH1, KRT1, HADHA, SMS, UBE4A, PSMA7, KRT75, ENOPH1, WBP2NL, ACTRT2, WDR77, NDUFA12, PTGR1, MYG1, TEKTIP1, PCNA, PRDX5, LRRC57, RDH11, VARS1, ACAD9, ALLC, DNAJC5, HSD17B4, NIPSNAP1, ACAT1, GCN1, ADCK5, BZW1, NDUFA10, PDK3, PNP, DBT, PKM, AKR1E2, GPX1, ALDH7A1, DHRS1, KRT2, CCT6A, GLMN, GNAI3, ROPN1L, APEH, AKR1B1, HSP90AB1, DRC5, TECR, AK8, SPATA3, VIM, PSMC1, MMP9, EIF3K, ARF4, RAB10, IBA57, ACP1, KPNA3, HK1
